Source: Rummagene, which extracts columns of genes from supplementary tables. Genes are given as human symbols even where the study used another organism, and not in the table's order.

Genes (6): IFIT2, GAPDH, IFNB1, ISG15, SPSB3, IFIT1
Column: 41586_2024_7112_MOESM5_ESM.xlsx-RT-qPCR_primers-RT-qPCR_primers_used_in_this_study

Paper: PMC10972748
